Paper: PMC12141554
Source: Rummagene, which extracts columns of genes from supplementary tables. Genes are given as human symbols even where the study used another organism, and not in the table's order.

Column: 41598_2025_3423_MOESM2_ESM.xlsx-007-Signature-Unnamed_5
Genes (78): ABHD12 ACSF2 ADAMTS8 ALOX15 ANKRD52 APBB1IP APOBEC3D ARMH1 ATP8A2 C1orf226 CACNA2D1 CASP9 CCDC9B CEACAM6 CEL CELSR2 CHI3L1 CISD1 CLBA1 CLIC6 CXCL1 ELOVL2 EMC2 FABP7 FBXO6 FGFBP1 FREM1 FUZ FYB2 G6PD GCLC GPX4 GZMK GZMM HOXC10 IGLL5 IL10 IL18 IL27RA KLHDC7B KLRB1 KNOP1 LIMD2 MAP3K4 MATK NLRC4 NUP43 PAK6 PARP3 PCSK6 PFKL PGK1 PIGR PLAT PLCD1 PLEKHO1 PRSS2 PSMB8 PTPN7 PXDNL RAC2 RHBDL1 SCAF11 SDHC SGPP1 SIRPG SLC1A1 SLC7A11 SPPL2C TIRAP TMBIM6 TMPRSS2 TNF TNFRSF18 TNN TRIM45 VHL WNT10A

Column: 41598_2025_3423_MOESM4_ESM.xlsx-revision-003-MERABRIC-signature-Table_S4_A_set_of_12_genes_identified_through_StepCox_both_ridge_regression
Genes (12): BLNK CD1C CDC42 CHUK FOS GZMB MAP2K4 MS4A1 SERPINA5 TANK TXN VAV3
